Paper: PMC3987288
Source: Rummagene, which extracts columns of genes from supplementary tables. Genes are given as human symbols even where the study used another organism, and not in the table's order.

Column: ec-03-57.nxml--Unnamed_0
Caption: confirmed that cycle periodicity for progesterone and cortisol was significantly correlated for six females (**Table 2**)  Statistical results from time series regression models fitting a sinusoidal wave. For each hormone, sin() and cos() jointly define the sinusoidal wave and if either parameter is significant, then there is statistical support for a cyclic pattern. R 2 values indicate how well the model fit the data for each hormone. Coherency values indicate the strength of the association between progesterone and cortisol (i.e. similar cycle frequency). Bold indicates significant values (P<0.05)sin()F1F2F3F4F5F6F7F8
Genes (6): F8, F7, F2, ATP5PF, F5, F3
